Paper: PMC5913337
Gene lists read by software from the paper's tables and supplementary files (Rummagene). Names were converted to human gene symbols, whatever the organism studied; row order is not kept.

Column: 41598_2018_24765_MOESM1_ESM.docx-2-Biomarkers
Caption: in this group were products of DNA viruses from the Herpesviridae family (Supplementary Table **S1**)  Supplementary Tables
Genes (5): CCL2 CRP ICAM1 IL6 TNFRSF11B
